Paper: PMC12013672
Gene lists read by software from the paper's tables and supplementary files (Rummagene). Names were converted to human gene symbols, whatever the organism studied; row order is not kept.

Column: iovs-66-4-44.nxml-Table_1-Protein_Symbol
Genes (10): ANXA2 LCP1 H4C1 FLNA HNRNPM ANPEP ACTG1 H2BC7 VIM ACTA2

Column: iovs-66-4-44.nxml-Table_2-Protein_Symbol
Genes (9): GPD1 ARG1 VARS1 RAB3D SELENBP1 CPD DHTKD1 EIF5 SLC25A10

Column: iovs-66-4-44.nxml-Table_3-Protein_Symbol
Genes (14): LSP1 TOP1 DPYSL3 COG8 NUP85 DOCK2 SYTL1 SEPTIN6 APIP TGOLN2 ICAM1 LGALS3 B4GALT1 EHD3

Column: iovs-66-4-44_s003.xlsx-Table_S3-Unnamed_1
Genes (501): THOP1 COL6A5 ATP6V0C SNRPE TTC38 ARPC5 MATR3 TXNRD1 ARFGAP3 TRAM1 PSMB5 SMC1A CCT6A KPNB1 DPT SELENOF IQGAP1 GALNS H3C2 PSMB6 PDIA5 ISOC1 QDPR COL4A2 OSTF1 MIF HSPA8 PSME1 EPCAM ACTR2 FUS ANXA11 LCP1 SET DHX15 NUCLEOLIN HNRNPA2B1 NUDT21 HNRNPU SELENBP1 RPLP2 HNRNPL UBFD1 AP2M1 SFXN3 SF3A2 SRI PARP1 PYGB ALDH9A1 SEPTIN7 FBN1 STIM1 DHRS4 CD74 EZR KHSRP RAB5A GSTA3 GAPDH TMEM214 ALAD RBM47 HNRNPH1 SCFD2 CAPZB CAP1 GPD1 STAT3 DECR2 CAV1 PDIA6 SRM SF3B1 PTPRC IMPA1 SLC12A2 SUOX B4GALNT1 MPZ CBX3 NUP210 SCGB2B2 NLRX1 MFAP5 RTN4 UCHL5 CCDC47 COASY GMPPB CAPZA1 ANXA2 MARCKS MAPRE1 TMCO1 SYK MYH9 SSB COL1A2 OGN CSTB LMNA TMEM38A GARS1 SGPL1 CTSH RAB5C SSBP1 PEX11A DNASE1 GALNT7 APEX1 TAP1 CD47 GLUD1 CHD4 KRT5 EIF5 FABP5 FASN SRP54 ELMO1 VIM TRABD GLO1 FTH1 ADHFE1 FBP2 HACL2 JUP COL6A1 ATP5F1C NUP155 SUB1 PRPF8 CA1 FERMT3 COL2A1 TMX3 TPD52L1 ME1 SF3B3 SDR39U1 TGFBI VCL OGDH LMNB2 SYPL1 ANXA3 PICALM LMNB1 SARDH RAB3D FAM3C NAXD MTHFD1L ADD1 ALDH3A2 EFHD2 SPCS2 KYAT1 DNM2 G3BP1 CLIC1 KCTD12 LZTFL1 SEC24A ATP6V1C1 ARPC1B HEXA NOP56 PHPT1 TGM2 DDX5 ASPN SCAMP2 CORO1A PPP1R1B CBR3 EIF3M ARFIP2 ATP9A SEC23A MSN NDUFA8 LAMB2 PSME2 SF3A1 SRRT ARG1 TM9SF4 BGN GOT1 ATP6V1B2 FLNA H4C1 TOR1AIP1 RINT1 NT5C SF3B4 VAPB TMOD3 SORBS2 TCAF2 HNRNPD ACOT9 RPL27A HNRNPUL2 PPP1R7 H3-3A ALYREF SFPQ PYROXD2 PSMA2 RBMXL1 HNRNPA1 TNS3 SLC30A7 STAT1 FUBP1 CEPT1 H1-1 PMPCA HNRNPA3 HP1BP3 FDX1 ABCD3 CCT3 KRT6A CHID1 ACTR3 POSTN CPD DHRS1 CDC5L H1-5 DKC1 ACSF2 COMT SNU13 DNAJB11 HNRNPM MYH11 SNRPD2 YWHAH PEPD IDH3A TLN1 GIMAP4 CMAS MAGT1 TPM4 GSN PRELP DSP CNPY2 ERAP1 PGP SUMO2 HPRT1 CPT1A NPM1 PLEC MARS1 ITGB2 TSN DYNC1LI2 NARS1 ACTN1 SEPTIN2 NCEH1 OAT KRT14 CAPZA2 FAM221A GDI1 TSLIG3B CKB CALU MECP2 UBE2K ASS1 CCT8 LTF PUF60 UFC1 MYO1C MPEG1 PAFAH1B1 ALDH1L2 SLC25A10 ANPEP STT3B MYL6 SLC39A7 TPR UBXN1 SNTB1 GNAI2 B2M OSTC U2AF1 FBL PGM2 RANBP1 ARPC4 HNRNPK CSRP1 ANXA4 XPO1 GCDH AHSG ATP1A1 TUBB HNRNPAB DES ACADS CAPN1 SPTAN1 TPM3 PECR ACAT2 ESYT1 ATP1B3 MVP DDX39B ACTN4 ADH1A TBC1D4 U2AF2 ARHGAP17 CD82 CDC42 APOE ENO1 CA6 ANXA1 HMGB1 SUCLG2 PACSIN2 ACTA2 LASP1 OXR1 TAGLN2 HEXB CFL1 KRT23 RBM14 DSG2 MPI CTSB PROM2 SERPINB6 SRSF2 COL1A1 QSOX1 SF1 ARPC2 PTPN6 SWAP70 PNP COL3A1 SNRNP200 USP7 PFN1 SLC25A13 GPD2 H1-4 CHMP4B LRPPRC NOP58 SRSF1 OTUB1 TAPBP TOM1 UBA5 HK1 CORO1C GSTM2 SERPINH1 H1-3 HP FMO5 ELAVL1 DDX17 ASNS KRT7 H1-2 NONO ITGB1 STX7 PKM ATP5PO SPCS1 PRDX4 ARPC3 GRHPR ACTB PRPSAP2 NDUFS4 BLVRA NUCB2 IFI35 ILF2 MYL12B SAMHD1 NUMA1 CAVIN1 NAP1L1 RPS12 BDH1 CLU CCT4 RBM3 DLGAP4 DCPS MACROH2A1 SPTBN1 RAN APOH DDT TRIM25 RIDA VARS1 DDX6 IRGM ASL DHTKD1 RSU1 ASPH NMT1 LDHA RUVBL1 PML H3C1 SEC14L4 ACTR10 EPHX1 ALG2 ACTL6A BIN1 YWHAG CORO1B TAP2 TMPO FKBP4 COL5A1 FLNB CYRIB RAB6A EFTUD2 ABHD12 LGALS3BP ST6GALNAC2 VWA5A KRT80 F13A1 ACAD10 EPPK1 TIMM50 DHX9 ARHGDIB TCP1 SEC16A HNRNPA0 ERO1A SHMT2 ANP32A LAMP1 CNN1 DPYSL2 KRT33B SSR3 ARHGEF1 DBNL VASP PGM3 PIGR SNX2 HNRNPC COPS5 COL6A2 SEC11C RAP1B NAMPT DOCK1 CYBB FARP1 ATL2 PAPSS2 FAM3D CAPG C1QBP DPEP1 ESYT2 DCN SFTPD HNRNPF GNMT TARDBP BLVRB

Column: iovs-66-4-44_s004.xlsx-Table_S4-Unnamed_1
Genes (44): ICAM1 INTS3 CSK NUP160 CRLF3 UBE2I LSP1 NUP85 APIP PLD4 RFTN1 NCKAP1L SNRPA CTNNBL1 CD48 RNF213 GBP5 RAC2 PSMB10 MYOF EHD3 TGOLN2 COG8 B4GALT1 MBP SEPTIN6 DOCK2 TOP1 RCC2 PFKP IKZF3 PYHIN1 TCOF1 WDFY4 EVL SYTL1 LGALS3 DPYSL3 SNRPA1 MYO1E PLBD1 WIPF1 ENPEP MS4A1
